Paper: PMC3064265
Gene lists read by software from the paper's tables and supplementary files (Rummagene). Names were converted to human gene symbols, whatever the organism studied; row order is not kept.

Column: NIHMS252278-supplement-4.xls-Interaction-Unnamed_1
Caption: in Methods. The results obtained by SAINT were nearly identical to the initial report (**Supplementary Table 3**)  Supplementary Table 3. Supplementary data for the CDC23 dataset. List of all detected interactions with SAINT scores and results reported by t-test
Genes (644): ACIN1 ACTL6A ADAR AFF4 AFG2A AHCTF1 AIMP1 AIMP2 AKAP17A AKAP8 AKAP8L ALYREF ANAPC1 ANAPC10 ANAPC16 ANAPC2 ANAPC4 ANAPC5 ANAPC7 APOBEC3C AQR ARGLU1 ARID2 ARL6IP4 ATRX AURKB BAG2 BANF1 BAZ1B BCAS2 BCLAF1 BRD7 BRD9 BRIX1 BUB1B BUB3 BUD13 BUD31 C19orf33 C1orf35 CAAP1 CACTIN CAVIN1 CBLL1 CBX3 CBX5 CBX8 CCDC12 CCDC137 CCDC86 CCNK CD2BP2 CDC16 CDC20 CDC23 CDC26 CDC27 CDC40 CDC5L CDC73 CDCA7L CDK1 CDK12 CDK13 CDYL CENPB CFAP20 CGAS CHAMP1 CHD1 CHD2 CHERP CHLSN CHTOP CIRSR CLASRP CLK1 CLK2 CLK3 CLK4 CLTC CPSF1 CPSF2 CPSF3 CPSF4 CPSF6 CPSF7 CRNKL1 CSNK1A1 CSNK1D CSNK2A1 CSNK2A2 CTNNBL1 CTR9 CTSZ CUL4A CWC15 CWC22 CWC25 CWF19L2 DARS1 DDX1 DDX17 DDX20 DDX21 DDX23 DDX24 DDX27 DDX31 DDX3X DDX41 DDX46 DDX47 DDX5 DDX50 DDX52 DDX54 DDX55 DECR1 DEK DHX15 DHX16 DHX30 DHX35 DHX8 DHX9 DIMT1 DKC1 DPY30 EBNA1BP2 EEF1A1 EEF1E1 EFTUD2 EIF4A3 EIF6 ELAVL1 ELOF1 EMD ENY2 EPRS1 ERH EXOSC2 EZH2 FAM133B FAM32A FAU FBL FBXO5 FIP1L1 FMR1 FNBP4 FRG1 FTSJ3 FUS FXR1 FXR2 FYTTD1 FZR1 GLYR1 GNL3 GPATCH1 GPATCH11 GPATCH4 GPATCH8 GPKOW GTPBP4 H1-10 H1-5 HDGFL2 HMG20A HMGA1 HMGN1 HMGN4 HNRNPA0 HNRNPA2B1 HNRNPA3 HNRNPC HNRNPD HNRNPDL HNRNPF HNRNPH1 HNRNPK HNRNPL HNRNPM HNRNPR HNRNPU HP1BP3 HSP90AB1 HSPA5 HSPA8 HSPA9 HSPB1 IARS1 IGF2BP1 IGF2BP3 IK ILF3 INCENP ING4 IQGAP1 ISY1 IWS1 JADE1 JPH1 KAT7 KEAP1 KIF18B KIF20A KIF22 KIF2A KNOP1 KPNA1 KPNA2 KPNB1 KRR1 KRT1 KRT10 KRT18 KRT7 KRT9 LARP1 LARS1 LAS1L LEO1 LLPH LMNA LMNB1 LRRC59 LSM2 LSM3 LSM4 LSM5 LSM6 LSM7 LUC7L2 LUC7L3 LYAR MACROH2A1 MAP4 MAP7 MATR3 MDC1 MFAP1 MKI67 MLLT6 MPHOSPH8 MRPS34 MRTO4 MSH6 MTDH MTREX MYBBP1A MYH9 MYL6 NAA38 NAP1L1 NAT10 NCBP1 NCBP2 NCBP3 NEK2 NHP2 NIP7 NIPBL NKAP NKAPD1 NKRF NKTR NOL6 NOLC1 NONO NOP16 NOP2 NOP56 NOP58 NPM1 NSA2 NSD2 NTHL1 NUCKS1 NUCLEOLIN NUDT21 NUMA1 NUSAP1 ORC1 ORC3 PABPC1 PABPN1 PAF1 PAK1IP1 PARP1 PARP2 PAXBP1 PBRM1 PCBP1 PCBP2 PCF11 PDCD6 PELP1 PGAM5 PHF14 PHF3 PHF5A PHF6 PHGDH PHIP PHRF1 PKP3 PLEC PLRG1 PNISR PNN POGZ POLDIP3 POLR1A POLR1B POLR1C POLR1D POLR1E POLR1F POLR1G POLR2A POLR2B POLR2C POLR2D POLR2E POLR2F POLR2G POLR2H POLR2I POLR2J POLR2K POLR2L POLRMT PPIA PPIB PPIE PPIG PPIH PPIL2 PPWD1 PQBP1 PRDX1 PRKDC PRMT1 PRP4K PRPF19 PRPF3 PRPF31 PRPF38A PRPF38B PRPF4 PRPF40A PRPF6 PRPF8 PRRC2C PSIP1 PUF60 PUM3 PYCR1 PYCR2 RAI1 RALY RBBP4 RBBP6 RBM10 RBM14 RBM15 RBM15B RBM17 RBM22 RBM25 RBM27 RBM28 RBM39 RBM42 RBM7 RBM8A RBMX RBMX2 RFC1 RFC2 RFC3 RFC4 RFC5 RICTOR RNPS1 RP9 RPF2 RPL10 RPL10A RPL11 RPL12 RPL13 RPL13A RPL14 RPL15 RPL17 RPL18 RPL18A RPL19 RPL21 RPL22 RPL22L1 RPL23 RPL23A RPL24 RPL27 RPL27A RPL28 RPL29 RPL3 RPL30 RPL31 RPL32 RPL34 RPL35 RPL35A RPL36 RPL37A RPL38 RPL39 RPL4 RPL5 RPL6 RPL7 RPL7A RPL8 RPL9 RPLP0 RPLP1 RPLP2 RPRD1B RPRD2 RPS10 RPS11 RPS12 RPS13 RPS14 RPS15 RPS15A RPS16 RPS17 RPS18 RPS19 RPS2 RPS20 RPS23 RPS24 RPS25 RPS26 RPS27 RPS27A RPS28 RPS29 RPS3 RPS3A RPS4X RPS5 RPS6 RPS7 RPS8 RPS9 RRP1 RRP12 RRP1B RRP7A RRP8 RSBN1 RSBN1L RSF1 RSL1D1 RSRC1 RSRC2 RTF1 RTRAF RUVBL1 SAFB2 SAP18 SAP30BP SART1 SCAF1 SCAF11 SENP3 SF1 SF3A1 SF3A2 SF3A3 SF3B1 SF3B2 SF3B3 SF3B4 SF3B5 SF3B6 SFN SFPQ SFSWAP SKIC8 SKP1 SLC25A1 SLC25A10 SLC25A11 SLC25A3 SLC25A5 SLTM SLU7 SMARCA4 SMARCA5 SMARCC1 SMARCC2 SMARCD1 SMNDC1 SMU1 SNIP1 SNRNP200 SNRNP27 SNRNP40 SNRNP70 SNRPA1 SNRPB SNRPB2 SNRPC SNRPD1 SNRPD2 SNRPD3 SNRPE SNRPF SNRPG SNU13 SNW1 SON SPOUT1 SQSTM1 SRBD1 SREK1 SREK1IP1 SRP14 SRPK1 SRPK2 SRRM1 SRRM2 SRRT SRSF1 SRSF11 SRSF2 SRSF3 SRSF5 SRSF6 SRSF7 SRSF8 SRSF9 SSRP1 STAU2 SUPT16H SUPT4H1 SUPT5H SUPT6H SUV39H1 SUZ12 SYF2 SYNCRIP TAF1 TAF10 TAF11 TAF12 TAF13 TAF15 TAF2 TAF3 TAF4 TAF4B TAF5 TAF6 TAF7 TAF8 TAF9 TAF9B TASOR TBL2 TBP TCERG1 TCOF1 TECR TEX10 TFB1M TFIP11 THOC1 THOC2 THOC3 THOC5 THOC6 THOC7 THRAP3 TIMM13 TMA16 TMPO TOE1 TOP1 TOP2A TOP2B TPX2 TRA2A TRA2B TRIM21 TRIM26 TRIM27 TRIM28 TSLIG3A TSR1 TUBA1C TUBB U2AF1 U2AF2 U2SURP UBL5 UBTF UPF3B USP39 USP42 VIM VIRMA VRK3 WBP11 WBP4 WDR18 WDR33 WDR76 WTAP XAB2 XRCC5 YBX1 YTHDC1 ZC3H11A ZC3H13 ZC3H14 ZC3H18 ZCCHC17 ZCCHC8 ZMAT2 ZMYND11 ZNF326 ZNF512 ZNF830 ZRANB2

Column: NIHMS252278-supplement-2.xls-A_Interactions-Supplementary_Table_1_TIP49_Dataset
Caption: interactions. 35 negative controls were included in the dataset, allowing semi-supervised modeling (Fig. 1a; **Supplementary Table 1**)  Supplementary Table 1. Supplementary data for the TIP49 dataset. 1A) List of all detected interactions and scores from PP-NSAF, CompPASS, and SAINT. 1B) All interactions in control purifications were included in a separate table after merging of 35 technical replicate purifications into 9 purifications. 1C) Table of technical replicates of control purifications. 1D) GO terms enrichment in top scoring interactions for each scoring method
Genes (27): ACTR5 ACTR6 ACTR8 DNAAF10 DPCD H2AZ1 INO80B INO80C INO80D INO80E KANSL2 LIN9 MRGBP NUFIP1 PIH1D1 POLR2E PRRC2B RUVBL1 RUVBL2 SRCAP TFPT TP53 UXT VPS72 ZNHIT1 ZNHIT2 ZNHIT6

Column: NIHMS252278-supplement-2.xls-A_Interactions-Unnamed_1
Genes (1198): AAR2 AATF ABCF1 ACAA2 ACAT1 ACIN1 ACTA1 ACTB ACTL6A ACTN1 ACTN4 ACTR1A ACTR2 ACTR3 ACTR5 ACTR6 ACTR8 ADAR ADD1 ADNP AGO2 AHCTF1 AHNAK AHSG AIFM1 AIMP1 AK2 AKAP8 AKR7A2 ALB ALDH18A1 ALDH1B1 ALDH7A1 ALDOA ALDOC ALYREF ANAPC7 ANK3 ANP32A ANP32E ANXA1 ANXA2 AP1B1 AP2B1 APEX1 API5 APOA1 APRT ARCN1 ARID1A ARID2 ARID5B ARPC2 ASH2L ATP1A1 ATP1B3 ATP2A2 ATP5F1A ATP5F1B ATP5F1C ATP5PD ATP5PO ATP6V0A1 ATP6V0A2 ATP6V0C ATP6V0D1 ATP6V1A ATP6V1B2 ATP6V1E1 B3GLCT BABAM1 BABAM2 BAG2 BAHD1 BANF1 BASP1 BAZ1A BCAS2 BCLAF1 BLOC1S2 BMS1 BNC2 BRCC3 BRD2 BRD8 BRIX1 BSG BUB3 C1QBP C3 C4A C5 CACNA2D1 CACNA2D2 CAD CADM1 CALM2 CALML5 CALR CALU CAMK2D CAND1 CANX CAP1 CAPRIN1 CAPZA1 CAPZA2 CAPZB CAST CBLL1 CBX1 CBX3 CBX5 CCAR1 CCAR2 CCDC47 CCDC59 CCT2 CCT3 CCT4 CCT5 CCT6A CCT7 CCT8 CD109 CD2AP CD2BP2 CD59 CDC5L CDC73 CDCA2 CDK12 CDKN2AIP CDYL CEBPZ CELF1 CELF2 CENPV CEP164 CEP170 CEP70 CFB CFDP1 CFL1 CGA CHAMP1 CHD3 CHD4 CHERP CIRBP CIZ1 CKAP2 CKAP4 CKAP5 CKB CLASP2 CLNS1A CLSPN CLTA CLTC CMAS CMBL CNBP CNTN1 COIL COPA COPB1 COPB2 COPE COPG1 COQ8B CORO1C CPS1 CPSF1 CPSF2 CPSF3 CPSF4 CPSF6 CPSF7 CPT1A CPVL CRNKL1 CSE1L CSNK2A1 CSNK2A2 CSNK2B CSRP1 CSTF1 CSTF2 CSTF3 CTBP2 CTNNA1 CTNNB1 CTSB CUL3 CUL4B CYC1 DAP3 DARS1 DAZAP1 DBN1 DBT DCD DCTN1 DCTN2 DDB1 DDOST DDX1 DDX17 DDX18 DDX21 DDX23 DDX24 DDX31 DDX39A DDX3X DDX42 DDX46 DDX47 DDX5 DDX52 DDX6 DEK DHX15 DHX30 DHX36 DHX9 DIDO1 DKC1 DLD DLST DMAP1 DNAAF10 DNAJA1 DNAJA2 DNAJA3 DNAJB6 DNAJC8 DNAJC9 DNM2 DNMT1 DPCD DPF2 DPY30 DSG2 DYNC1H1 DYNC1I2 DYNC1LI1 DYNC1LI2 DYNLL1 DYNLRB2 DYNLT1 E2F7 EBNA1BP2 ECD ECHS1 EEF1A1 EEF1A2 EEF1B2 EEF1D EEF1G EEF2 EFR3A EFTUD2 EHMT2 EIF2S2 EIF3A EIF3B EIF3C EIF3D EIF3E EIF3G EIF3I EIF3K EIF3L EIF3M EIF4A1 EIF4A2 EIF4A3 EIF4B EIF4G1 EIF5A EIF5B EIF6 ELAVL1 ELOB ELOC ENO1 ENTR1 EP400 EPB41L3 EPC1 EPC2 EPRS1 ERCC5 ERH ERLIN1 ERLIN2 ETFA ETFB EWSR1 EXOC1 EXOC4 EXOSC10 EXOSC4 EXOSC7 EZR F2 FAHD2A FAHD2B FAM120A FANCD2 FANCI FARP2 FASN FAU FBL FEN1 FERMT2 FIP1L1 FKBP3 FLNA FLNB FLOT1 FLOT2 FMR1 FNBP4 FOXC1 FOXO3 FTSJ3 FUBP1 FUS FXR1 FXR2 FYRD1 G3BP1 G3BP2 GANAB GAPDH GAR1 GATAD2A GATAD2B GCN1 GDI1 GFRA1 GLO1 GLUD1 GLYR1 GMPS GNAI1 GNAI2 GNAI3 GNB1 GNB2 GNG12 GNL3 GPC4 GPI GPX3 GRSF1 GSTP1 GTF2A2 GTF2E2 GTF2I GTF3C1 GTF3C2 GTF3C3 GTF3C4 GUF1 H1-0 H1-10 H1-2 H1-4 H2AC20 H2AC7 H2AX H2AZ1 H2BC11 H3-3A H3C14 H3C7 H4C11 HACL2 HADHB HAX1 HBA2 HBB HCFC1 HDAC1 HDAC2 HDGFL3 HDHD5 HDIP1 HDLBP HEATR1 HEXIM1 HMGA1 HMGA2 HMGB1 HMGB2 HMGB3 HMGN2 HMGN5 HNRNPA0 HNRNPA1 HNRNPA2B1 HNRNPA3 HNRNPAB HNRNPC HNRNPD HNRNPDL HNRNPF HNRNPH1 HNRNPH2 HNRNPH3 HNRNPK HNRNPL HNRNPLL HNRNPM HNRNPR HNRNPU HNRNPUL1 HP HP1BP3 HSD17B10 HSD17B12 HSP90AA1 HSP90AB1 HSP90B1 HSPA1B HSPA1L HSPA2 HSPA4 HSPA4L HSPA5 HSPA6 HSPA8 HSPA9 HSPB1 HSPD1 HSPH1 HTATSF1 HUWE1 IARS1 IGF2BP1 IGF2BP3 ILF2 ILF3 ILKAP IMPDH2 ING3 INO80B INO80C INO80D INO80E INTS13 INTS14 INTS3 IPO5 IPO7 IPO8 IPO9 IQGAP1 IQSEC1 IRS4 ITGB1 IVNS1ABP IWS1 JAZF1 JUP KANSL1 KANSL2 KANSL3 KARS1 KAT5 KBTBD6 KCTD5 KDM1A KHDRBS1 KHSRP KIDINS220 KIF11 KIF20A KIF22 KMT2A KPNA1 KPNA2 KPNA3 KPNA6 KPNB1 KRR1 KTN1 L3MBTL2 LAMB1 LAMP1 LAMP2 LAMTOR1 LARP1 LARS1 LAS1L LDHA LDHB LGALS3 LGALS3BP LIG3 LIMA1 LIN37 LIN52 LIN9 LLPH LMNA LMNB1 LMO7 LRPPRC LRRC47 LRRC59 LSM2 LSR LTBP1 LTV1 LUC7L LUC7L2 LUC7L3 LUM LYN LZTS2 MACROH2A1 MAP1B MAP1S MAP4 MAPRE1 MARCKS MATR3 MAX MAZ MBD2 MBD3 MBTD1 MCM2 MCM3 MCM6 MCM7 MCRS1 MCTS1 MDC1 MDH2 MDN1 MEAF6 MED1 MEIS3 MELTF MEPCE METAP1 METAP2 MIER1 MIER3 MIF MKI67 MOB1B MORF4L1 MORF4L2 MOV10 MOXD1 MPRIP MRE11 MRGBP MRPL1 MRPL10 MRPL12 MRPL15 MRPL23 MRPL4 MRPL52 MRPL9 MRPS11 MRPS17 MRPS18B MRPS2 MRPS22 MRPS25 MRPS26 MRPS27 MRPS35 MRPS7 MSH2 MSH6 MSL3 MSN MST1 MTA2 MTREX MYBBP1A MYBL2 MYCBP MYH10 MYH11 MYH14 MYH9 MYL12B MYL6 MYO1B MYO1C MYO1D MYO6 NACA NAP1L1 NAT10 NCAM1 NCAN NCAPD3 NCAPG2 NCBP1 NCOA5 NCOR1 NDUFS2 NDUFS3 NEFH NFIC NFRKB NFYC NHP2 NIP7 NKRF NME1 NME1-NME2 NNT NOC2L NOC3L NOC4L NOL6 NOL9 NOLC1 NONO NOP14 NOP2 NOP56 NOP58 NPLOC4 NPM1 NPM3 NR2F1 NSF NTPCR NUCKS1 NUCLEOLIN NUDT21 NUFIP1 NUMA1 NUP133 NUP153 NUP155 NUP160 NUP188 NUP205 NUP210 NUP214 NUP62 NUP85 NUP93 NUSAP1 NVL OAT OGDH OGT OLA1 ORC3 OTUD4 P3H1 P4HA1 P4HB PA2G4 PABPC1 PABPC4 PAICS PAIP1 PAK1IP1 PARP1 PBRM1 PCBP1 PCBP2 PCNA PDCD11 PDCD6 PDIA3 PDIA4 PDIA6 PDLIM7 PDRG1 PDS5A PDS5B PELP1 PFDN1 PFDN2 PFDN5 PFDN6 PFKL PFKP PFN1 PGAM1 PGK1 PGRMC1 PHB2 PHF14 PHF3 PHF5A PHGDH PI4KA PICALM PIH1D1 PKM PLAT PLBD2 PLRG1 PNKP PNN PNPLA6 PNPO POLD1 POLDIP3 POLR1A POLR1C POLR2A POLR2B POLR2C POLR2E POLR2H POLR3A POLR3B POLR3K POM121 PON1 PON2 POP1 PPAN PPIA PPIB PPM1G PPP1CA PPP1CB PPP1CC PPP1R10 PPP1R12A PPP1R9B PPP2R1A PPT1 PQBP1 PRDX1 PRDX2 PRDX3 PRDX4 PRDX6 PRKAR2A PRKCSH PRKDC PRMT1 PRMT5 PRP4K PRPF19 PRPF3 PRPF31 PRPF38B PRPF6 PRPF8 PRPS1L1 PRRC2A PRSS1 PSIP1 PSMA4 PSMB1 PSMB3 PSMB4 PSMB6 PSMB7 PSMC3 PSMC4 PSMC6 PSMD1 PSMD2 PSMD7 PTBP1 PTBP2 PTBP3 PTCD3 PTGES3 PTMA PTP4A2 PTS PUF60 PURA PURB PWP1 PWP2 PYCR2 PZP QPCT QPCTL RAB3GAP2 RACGAP1 RACK1 RAD21 RAD23B RAD50 RAI1 RAI14 RAN RANBP2 RANGAP1 RARS1 RAVER1 RBBP4 RBBP6 RBBP7 RBM10 RBM14 RBM15 RBM17 RBM19 RBM25 RBM26 RBM28 RBM3 RBM34 RBM39 RBM42 RBM4B RBMX RCC1 RCC2 RCN1 RCN2 RCOR1 REST RFC1 RFC2 RFC3 RFC4 RFC5 RFTN1 RIF1 RING1 RIOX1 RMDN3 RNF2 RNF41 RNPS1 RP2 RPA1 RPA3 RPAP1 RPAP2 RPAP3 RPF2 RPL10A RPL11 RPL12 RPL13 RPL14 RPL15 RPL17 RPL18 RPL18A RPL19 RPL21 RPL22 RPL23 RPL23A RPL24 RPL26 RPL27 RPL27A RPL28 RPL3 RPL30 RPL31 RPL32 RPL34 RPL35A RPL36 RPL37A RPL38 RPL4 RPL5 RPL6 RPL7 RPL7A RPL8 RPL9 RPLP0 RPLP1 RPLP2 RPN1 RPN2 RPP30 RPRD1B RPRD2 RPS10 RPS11 RPS12 RPS13 RPS14 RPS15 RPS16 RPS17 RPS18 RPS19 RPS2 RPS20 RPS21 RPS23 RPS24 RPS27 RPS27A RPS28 RPS3 RPS3A RPS4X RPS5 RPS6 RPS7 RPS8 RPS9 RPSA RRP12 RRP1B RRP9 RRS1 RSL1D1 RTRAF RUVBL1 RUVBL2 S100A13 S100A16 S100A7 S100A8 S100A9 SAFB SAP130 SAP18 SAP30 SART1 SART3 SCAF1 SCAF11 SCAF4 SCARB2 SCOC SCYL2 SEC63 SEMG1 SENP3 SERBP1 SERPINA1 SERPINH1 SET SF1 SF3A1 SF3A2 SF3A3 SF3B1 SF3B2 SF3B3 SF3B4 SF3B5 SF3B6 SFN SFPQ SGF29 SHOC2 SIN3A SKA1 SKIC8 SKP1 SLC1A5 SLC25A3 SLC25A6 SLC3A2 SLC4A1AP SLC7A5 SLFN11 SLTM SLX9 SMARCA2 SMARCA4 SMARCA5 SMARCB1 SMARCC1 SMARCC2 SMARCD2 SMARCE1 SMC1A SMC2 SMC3 SMC4 SMPDL3B SMU1 SNAP29 SND1 SNRNP200 SNRNP40 SNRNP70 SNRPA SNRPA1 SNRPB2 SNRPC SNRPD1 SNRPD2 SNRPD3 SNRPE SNRPF SNRPG SNRPN SNU13 SON SPEN SPIN1 SPINDOC SPTAN1 SPTBN1 SPTLC1 SRCAP SREK1 SRP14 SRP54 SRP68 SRRM1 SRRM2 SRSF1 SRSF10 SRSF11 SRSF2 SRSF3 SRSF4 SRSF5 SRSF6 SRSF7 SRSF9 SSB SSBP1 SSRP1 STAG1 STAG2 STK38 STK38L STK4 STRAP STUB1 SUCLG1 SUGP2 SUMO3 SUN2 SUPT16H SUPT5H SUPT6H SVIL SYMPK SYNCRIP TAF10 TAF15 TAF4 TAGLN2 TARDBP TBL1Y TCERG1 TCOF1 TCP1 TERF2 TEX10 TF TFPT TFRC THOC1 THOC2 THOC3 THOC5 THOC6 THOC7 THRAP3 TIAL1 TIMM50 TKT TLN1 TMOD2 TMOD3 TMPO TNRC6B TOP1 TOP2A TOP2B TP53 TP53BP1 TPI1 TPR TPT1 TRA2B TRAP1 TRIM25 TRIM28 TRMT10C TRMT1L TRRAP TSSC4 TTC27 TUBA1A TUBA1B TUBA1C TUBA4A TUBA8 TUBB TUBB2B TUBB3 TUBB4B TUBB6 TUBG1 TUBGCP3 TUFM TXN U2AF1 U2AF2 UBA1 UBAP2L UBE2I UBE2M UBE2N UBE2O UBR5 UBTF UCHL5 UIMC1 ULBP3 UPF1 UQCRH URI1 USP15 USP39 USP48 USP7 UTP18 UXT VARS1 VAT1 VBP1 VCAN VCP VDAC1 VDAC2 VDAC3 VIM VIRMA VPS35 VPS52 VPS72 VRK1 VTN WAPL WASHC5 WBP11 WDCP WDR18 WDR33 WDR5 WDR77 XPC XPO1 XPO5 XPR1 XRCC1 XRCC5 XRCC6 XRN2 YARS1 YBX1 YBX3 YEATS4 YES1 YWHAB YWHAE YWHAG YWHAQ YWHAZ YY1 ZBTB24 ZC3H13 ZC3H18 ZCCHC8 ZFP91 ZFR ZMYM3 ZMYM4 ZNF148 ZNF207 ZNF281 ZNF512 ZNF638 ZNHIT1 ZNHIT2 ZNHIT3 ZNHIT6 ZSCAN25

Column: NIHMS252278-supplement-3.xls-A_Interactions-Supplementary_Table_2_DUB_data_No_Control
Caption: confidence interactions from SAINT were compared to the high confidence set from CompPASS (see **Supplementary Table 2**)  Supplementary Table 2. Supplementary data for the DUB dataset. 2A) List of all detected interactions and scores from CompPASS and SAINT. 2B–D) GO terms enrichment in top scoring interactions for each scoring method
Genes (72): ATXN3 BAP1 BRCC3 COPS5 COPS6 CYLD EIF3F EIF3H JOSD1 JOSD2 OTUB1 OTUB2 OTUD1 OTUD4 OTUD5 OTUD6B OTUD7B PAN2 PARP11 PSMD14 PSMD7 STAMBP STAMBPL1 TAF1D TNFAIP3 UCHL1 UCHL3 UCHL5 USP1 USP10 USP11 USP12 USP13 USP14 USP15 USP16 USP17L2 USP18 USP19 USP2 USP20 USP21 USP22 USP25 USP26 USP28 USP29 USP3 USP30 USP32 USP33 USP36 USP37 USP38 USP39 USP4 USP42 USP43 USP44 USP45 USP46 USP48 USP49 USP5 USP50 USP53 USP7 USP8 USPL1 VCPIP1 YOD1 ZRANB1

Column: NIHMS252278-supplement-3.xls-A_Interactions-Unnamed_1
Genes (2201): AAAS AAMP AAR2 AARS1 AASDHPPT AATF ABCB6 ABCB7 ABCC12 ABCD3 ABCE1 ABCF1 ABCF2 ABCG8 ABRAXAS1 ABRAXAS2 ABTB2 ACACA ACAD9 ACADM ACADSB ACAT1 ACBD3 ACIN1 ACLY ACO1 ACOT7 ACOT8 ACOT9 ACSL4 ACTA1 ACTA2 ACTB ACTL6A ACTL8 ACTN1 ACTN4 ACTR1A ACTR1B ACTR5 ACTR8 ADAMTS1 ADAR ADGRB1 ADRM1 ADSL AFG2A AFG3L2 AFP AGK AGL AGO1 AGO2 AGO3 AGPS AHCY AHCYL1 AHSA1 AIFM1 AIMP1 AIP AK2 AKAP1 AKAP5 AKAP7 AKAP8 AKAP8L AKR1B10 ALB ALDH16A1 ALDH18A1 ALDH1B1 ALDH1L2 ALDH2 ALDH3A2 ALDH7A1 ALDH9A1 ALDOA ALKBH5 ALOXE3 ALS2 ALYREF AMOT AMPD1 ANAPC1 ANAPC7 ANK3 ANKFY1 ANKRD17 ANKRD28 ANKRD36 ANKRD52 ANKRD62 ANXA1 ANXA11 ANXA2 ANXA7 AP2A1 AP2A2 AP2B1 AP3M1 APBA2 APLP2 APOBEC3D APOBEC3G APPBP2 AQR ARAP2 ARC ARCN1 ARG1 ARHGEF16 ARHGEF2 ARID1A ARID1B ARL1 ARMC5 ARPC5 ASCC2 ASCC3 ASL ASPSCR1 ASXL1 ASXL2 ASZ1 ATAD1 ATAD3A ATAD3B ATAT1 ATG7 ATP1A1 ATP1A2 ATP1B3 ATP2A1 ATP2A2 ATP2C1 ATP5F1A ATP5F1B ATP5F1C ATP5MK ATP5PO ATP6AP2 ATP6V1G2 ATRX ATXN10 ATXN2 ATXN7 ATXN7L2 ATXN7L3 AUP1 AURKA AURKB AVIL AZGP1 B3GNT2 B4GALT2 BABAM1 BABAM2 BACC1 BAG2 BAG3 BAG4 BAG5 BAP1 BAZ1A BCAS2 BCCIP BCKDHA BCL7C BCLAF1 BEND3 BEND5 BEST3 BICD2 BIRC3 BLMH BLOC1S5 BLTP3A BMS1 BOLA2 BOP1 BRCC3 BRIX1 BRWD1 BSG BTBD1 BTBD2 BTBD9 BTF3 BTRC BUB3 BYSL C1QBP C1orf35 C1orf50 C8orf33 C9orf85 CA2 CACUL1 CACYBP CAD CALM1 CALML3 CALML5 CAMK2D CAMK2G CAND1 CAND2 CANX CAPN1 CAPN10 CAPN13 CAPN5 CAPRIN1 CAPS2 CAPZA1 CAPZB CARM1 CASP12 CASP14 CAT CATSPERB CATSPERT CBR1 CBR3 CBX1 CBX3 CCAR2 CCDC14 CCDC47 CCDC59 CCDC6 CCDC60 CCDC77 CCDC82 CCDC93 CCNA1 CCNB1 CCNK CCT2 CCT3 CCT4 CCT5 CCT6A CCT7 CCT8 CD226 CD2BP2 CD84 CDC123 CDC27 CDC37 CDC45 CDC5L CDC7 CDC73 CDCA8 CDK3 CDK4 CDK5 CDKN2A CELF1 CENPB CEP104 CEP192 CEP55 CETN1 CETN2 CETN3 CFAP20 CFL1 CHD3 CHD4 CHEK1 CHERP CHMP2B CHORDC1 CHTF18 CHTOP CHUK CIRBP CISD1 CIT CKAP2 CKAP4 CKB CKS1B CLASP1 CLCC1 CLDN1 CLINT1 CLK3 CLNS1A CLPB CLTA CLTC CLTCL1 CMAS CMBL CNDP1 CNKSR2 CNNM4 CNOT1 CNOT10 CNOT11 CNOT9 CNP COL4A5 COPA COPB1 COPB2 COPG1 COPRS COPS2 COPS3 COPS4 COPS5 COPS6 COPS7A COPS7B COPS8 COPS9 COQ8A CORO1C COX11 COXFA4 CPEB4 CPNE2 CPNE3 CPNE7 CPSF1 CPSF2 CPSF6 CPVL CRB1 CRBN CRKL CS CSE1L CSF1R CSNK2A1 CSNK2A2 CSNK2B CSRP2 CST4 CSTA CSTB CSTF1 CSTF3 CTBP2 CTC1 CTNNA1 CTNND1 CTPS1 CTPS2 CTSA CTSB CTSD CTSZ CTTN CTTNBP2 CTTNBP2NL CUL1 CUL2 CUL3 CUL4A CUL4B CUL5 CWC27 CYC1 CYFIP2 CYLD DAP3 DARS1 DAZAP1 DBN1 DBT DCAF1 DCAF11 DCAF16 DCAF4 DCAF7 DCD DCP1A DCP1B DCTN2 DCTPP1 DCXR DDA1 DDB1 DDB2 DDOST DDX1 DDX10 DDX17 DDX18 DDX20 DDX21 DDX23 DDX24 DDX27 DDX31 DDX39A DDX3X DDX4 DDX41 DDX46 DDX47 DDX49 DDX5 DDX50 DDX51 DDX52 DDX54 DDX55 DDX56 DDX59 DDX6 DEDD DERA DGAT2 DHRS7B DHX15 DHX30 DHX33 DHX36 DHX37 DHX38 DHX40 DHX57 DHX8 DHX9 DIABLO DIAPH1 DIAPH3 DICER1 DIMT1 DIS3 DKC1 DLAT DLD DLGAP3 DLK1 DLST DMBT1 DMD DMWD DNA2 DNAJA1 DNAJA2 DNAJA3 DNAJB1 DNAJB11 DNAJB12 DNAJB14 DNAJB6 DNAJC10 DNAJC13 DNAJC16 DNAJC7 DNAJC9 DNM1L DNMT1 DOCK7 DOK7 DPF2 DPM1 DPYSL4 DRG1 DSC1 DSCAML1 DSG1 DSG4 DSP DSTYK DTL DUSP11 DYNC1H1 DYNC1LI1 DYNC2H1 DYNLL1 DYNLL2 DYNLT1 E2F5 EBNA1BP2 ECD ECHS1 ECI2 ECM1 EDC3 EEA1 EEF1A1 EEF1A2 EEF1B2 EEF1D EEF1G EEF2 EFTUD2 EIF2AK2 EIF2AK4 EIF2S1 EIF2S2 EIF2S3 EIF3A EIF3B EIF3C EIF3D EIF3E EIF3F EIF3G EIF3H EIF3I EIF3J EIF3K EIF3L EIF3M EIF4A1 EIF4A2 EIF4A3 EIF4B EIF4E EIF4E2 EIF4EBP3 EIF4G1 EIF4G2 EIF4G3 EIF5A EIF5A2 EIF6 ELAVL1 ELL ELOB ELOC ELP1 ELP2 ELP4 EMC1 EMD EN1 ENO1 ENO2 ENO3 ENTR1 ENY2 EP400 EPB41 EPPK1 EPRS1 ERAL1 ERCC8 ERGIC1 ERH ERLIN1 ERO1B ERP44 ESYT2 ETF1 ETFA ETNPPL EWSR1 EXOC8 EXOSC1 EXOSC10 EXOSC2 EXOSC4 EXOSC5 EXOSC6 EXOSC7 EXOSC9 F7 FABP4 FAF2 FAM111A FAM120A FAM120B FAM171A1 FAM171B FAM234A FANCB FANCD2 FANCI FAR1 FARP2 FARS2 FARSA FASN FAT4 FAU FBL FBXL14 FBXO10 FBXO11 FBXO17 FBXO21 FBXO22 FBXO3 FBXO38 FBXO44 FBXO45 FBXO7 FBXW11 FBXW9 FCHSD1 FDFT1 FECH FEM1B FFAR4 FGFR1 FGFR1OP2 FHL3 FIP1L1 FITM2 FKBP5 FKBP8 FLG FLNA FLNB FLNC FMR1 FN3KRP FOXF1 FOXK1 FOXK2 FOXRED1 FOXRED2 FRG1 FTO FTSJ3 FUBP1 FUBP3 FUCA1 FUS FXR1 FXR2 G3BP1 G3BP2 G6PD GADD45GIP1 GALC GALK1 GALNT11 GANAB GAPDH GAPVD1 GAR1 GART GBF1 GBP6 GCA GCC2 GCFC2 GCH1 GCN1 GDI1 GEMIN5 GET4 GFAP GFPT2 GGCT GGT7 GID8 GIGYF2 GLA GLDC GLRX GLRX3 GLYR1 GMPPA GMPPB GMPS GNA13 GNAI2 GNAI3 GNAL GNB2 GNL2 GNL3 GNL3L GNPAT GOLGA4 GOLGB1 GOLPH3 GPATCH11 GPATCH4 GPHN GPI GPKOW GPN1 GPN3 GPRASP2 GPS1 GPT2 GPX4 GRB2 GRK2 GRM3 GRSF1 GRWD1 GSN GSPT1 GSR GSTP1 GTF2I GTF3C1 GTF3C4 GTF3C5 GTPBP1 GTPBP4 GTSE1 GUF1 GUSB GYS1 GYS2 H1-0 H1-10 H1-2 H1-4 H2AC12 H2AC18 H2AC8 H2AZ2 H2BC13 H2BC21 H4C9 HACD3 HACL2 HADHA HADHB HAL HAT1 HAUS2 HAUS5 HAUS8 HAX1 HCFC1 HDAC1 HDAC2 HDC HDLBP HEATR1 HEBP2 HECTD1 HERC2 HFE HGS HIBADH HIC2 HIF1AN HIRIP3 HLA-A HLA-B HLTF HMMR HMOX2 HMX3 HNRNPA0 HNRNPA1 HNRNPA2B1 HNRNPA3 HNRNPAB HNRNPC HNRNPCL1 HNRNPD HNRNPDL HNRNPF HNRNPH1 HNRNPH2 HNRNPH3 HNRNPK HNRNPL HNRNPLL HNRNPM HNRNPR HNRNPU HNRNPUL1 HNRNPUL2 HOMER3 HOOK2 HOXD8 HP1BP3 HPRT1 HPS6 HRC HSD17B10 HSD17B4 HSDL2 HSFX1 HSP90AA1 HSP90AB1 HSP90B1 HSPA1B HSPA1L HSPA2 HSPA4 HSPA4L HSPA5 HSPA6 HSPA8 HSPA9 HSPB1 HSPD1 HSPE1 HSPH1 HTRA2 HUWE1 IARS1 ICE1 IDH2 IDH3A IDH3B IFIT5 IFRD2 IGBP1 IGF2BP1 IGF2BP2 IGF2BP3 IGF2R IKBKB IKBKG IL1RN ILF2 ILF3 IMMT IMPDH2 INA INF2 INO80E INPP5J IPO4 IPO5 IPO7 IPO9 IQCE IQGAP1 IQGAP3 IQSEC1 IRAK1 IRF8 IRS4 ISG20L2 ISOC2 ITCH ITGA1 ITPR2 IVL IVNS1ABP JMJD6 JUP KALRN KARS1 KAT2A KATNAL2 KATNB1 KBTBD6 KCMF1 KCNH2 KCNJ5 KCNK15 KCTD10 KCTD12 KCTD13 KCTD3 KCTD6 KCTD7 KDELR2 KDELR3 KDM1B KDM3B KEAP1 KHDRBS1 KHSRP KIAA0930 KIAA1217 KIF11 KIF22 KIF23 KIF2A KIF3A KIF5B KIF5C KIF7 KIFAP3 KLC1 KLF10 KLHL12 KLHL13 KLHL15 KLHL18 KLHL20 KLHL22 KLHL23 KLHL24 KLHL42 KLHL8 KLHL9 KPNA1 KPNA2 KPNA3 KPNA4 KPNA6 KPNB1 KRR1 KRT1 KRT10 KRT13 KRT14 KRT16 KRT17 KRT18 KRT19 KRT2 KRT20 KRT23 KRT24 KRT27 KRT3 KRT31 KRT33B KRT34 KRT35 KRT36 KRT37 KRT4 KRT5 KRT6A KRT6B KRT6C KRT71 KRT72 KRT73 KRT75 KRT76 KRT77 KRT78 KRT8 KRT80 KRT81 KRT82 KRT83 KRT84 KRT85 KRT9 KTN1 KYAT3 L1CAM LAMB4 LANCL1 LANCL2 LARP1 LARP4 LARP4B LARP7 LARS1 LAS1L LAT LBR LDB1 LDHA LDHB LENG8 LGALS3BP LGALS7 LGMN LIMA1 LIN28B LIN7A LLGL1 LMNA LMNB1 LNPK LONP1 LONRF2 LPCAT1 LRP1 LRP3 LRPPRC LRR1 LRRC1 LRRC14 LRRC15 LRRC41 LRRC47 LRRC59 LSG1 LSM12 LSM2 LSM4 LSM6 LSM7 LSM8 LTV1 LUC7L LUC7L2 LUC7L3 LYAR LYZ LZTS2 M6PR MACF1 MAD2L1 MAGED1 MAGED2 MAGI3 MAP1B MAP2K3 MAP4K4 MAP7D1 MAP7D3 MAPK1 MAPK14 MAPK3 MAPK6 MAPKAPK2 MAPRE2 MARK1 MARK2 MARK3 MARK4 MAT2A MATR3 MCCC2 MCM2 MCM3 MCM4 MCM5 MCM6 MCM7 MCM9 MCMBP MDH2 MELK MEPCE METAP2 METTL13 MGLL MICU1 MICU2 MIF MIMS1 MISO1 MKI67 MKKS MKLN1 MLLT11 MME MMP19 MMP2 MMS19 MOB3C MOB4 MOG MON2 MOV10 MPG MPHOSPH10 MPHOSPH9 MPND MPP2 MRE11 MRFAP1 MRM3 MRPL1 MRPL11 MRPL12 MRPL13 MRPL14 MRPL15 MRPL23 MRPL24 MRPL37 MRPL39 MRPL4 MRPL40 MRPL44 MRPL49 MRPL50 MRPL53 MRPL54 MRPS10 MRPS11 MRPS14 MRPS15 MRPS16 MRPS18B MRPS2 MRPS21 MRPS22 MRPS23 MRPS25 MRPS26 MRPS27 MRPS28 MRPS30 MRPS31 MRPS33 MRPS34 MRPS35 MRPS5 MRPS7 MRPS9 MRS2 MRTO4 MSH2 MSH6 MSI1 MSI2 MTAP MTDH MTERF3 MTHFD1 MTHFD1L MTHFD2 MTOR MTPAP MTREX MUC17 MYBBP1A MYCBP MYCBP2 MYH10 MYH11 MYH14 MYH2 MYH3 MYH4 MYH6 MYH7 MYH7B MYH9 MYL1 MYL6 MYL7 MYL9 MYO15A MYO1A MYO1B MYO1C MYO6 MYOM1 N4BP3 NAA10 NACA NACC1 NAGK NAMPT NAP1L1 NAP1L4 NAT10 NAV2 NBEA NCAPD2 NCAPG NCAPG2 NCAPH NCBP1 NCBP2 NCBP3 NCDN NDUFA10 NDUFA5 NDUFA8 NDUFA9 NDUFAB1 NDUFS1 NDUFS2 NDUFS3 NEDD8 NELFE NET1 NFKB1 NFRKB NFX1 NHERF2 NIFK NIP7 NKAP NKRF NKX1-1 NLRP1 NMD3 NME1 NOA1 NOC3L NOL10 NOL9 NOLC1 NOM1 NONO NOP10 NOP53 NOP56 NOP58 NOSIP NPEPPS NPHP4 NPLOC4 NPM1 NQO2 NR1I2 NRAS NSA2 NSFL1C NSUN2 NT5DC2 NTPCR NTRK2 NUBP2 NUCB1 NUCLEOLIN NUDC NUDCD1 NUDT1 NUDT16L1 NUDT21 NUP107 NUP133 NUP153 NUP155 NUP160 NUP205 NUP210 NUP214 NUP42 NUP62 NUP85 NUP88 NUP93 NUP98 NUTM2D NXF1 NXN OAS1 OAT OBI1 OBSL1 OCIAD1 OGA OGDH OGT OLA1 OLFM2 OPA1 OR13C3 OR4C6 ORC3 OSBPL10 OSBPL9 OTUB1 OTUB2 OTUD1 OTUD4 OTUD6B P3H1 P3H4 P4HA1 P4HA2 P4HB PA2G4 PAAF1 PABPC1 PABPC4 PABPN1 PAICS PAIP1 PAIP2 PAN2 PAN3 PARK7 PARP1 PARP11 PARP2 PARS2 PAXBP1 PAXIP1 PCBD1 PCBP1 PCBP2 PCLO PCMT1 PCNA PDCD11 PDCD2 PDCD2L PDCD6 PDCD6IP PDE4DIP PDGFRB PDHA1 PDHA2 PDHB PDIA6 PDXK PEF1 PEG10 PELI2 PELP1 PES1 PEX6 PFAS PFDN2 PFDN4 PFKL PFKP PFN1 PFN2 PGAM2 PGAM5 PGD PGRMC1 PHAX PHB2 PHF6 PHF8 PHGDH PHLPP1 PHLPP2 PIK3C2A PIK3CG PIK3R4 PIP PJA2 PKLR PKM PKN2 PKN3 PKP1 PLA2G3 PLCG2 PLD3 PLEC PLEKHA7 PLK1 PLOD1 PLOD2 PLOD3 PLPPR4 PLRG1 PLS3 PMPCA PMPCB PNMA2 POF1B POFUT2 POGLUT2 POLD1 POLD2 POLDIP2 POLDIP3 POLE POLG POLR1A POLR1B POLR1C POLR1E POLR1F POLR2A POLR2B POLR2C POLR2E POLR2G POLR2H POLR2J POLR3A POLRMT POP1 POP7 PPA1 PPAN PPAT PPIA PPIB PPIH PPIL1 PPIL2 PPIL4 PPM1F PPM1G PPP1CA PPP1CB PPP1CC PPP1R12B PPP1R15A PPP1R9A PPP1R9B PPP2CA PPP2R1A PPP2R1B PPP2R2A PPP2R2B PPP2R2C PPP2R2D PPP2R5D PPP4C PPP5C PPP6C PPP6R1 PPP6R2 PPP6R3 PPT1 PRDM5 PRDX1 PRDX2 PRDX3 PRDX4 PRDX5 PRDX6 PREP PREPL PRH1 PRIM2 PRKAA1 PRKACA PRKACG PRKAG1 PRKAR1A PRKAR2A PRKCI PRKDC PRKRA PRMT1 PRMT3 PRMT5 PRMT8 PRP4K PRPF19 PRPF3 PRPF31 PRPF38A PRPF38B PRPF39 PRPF4 PRPF40A PRPF6 PRPF8 PRPH PRPS1 PRPS1L1 PRRC2A PRRC2B PSEN1 PSIP1 PSMA1 PSMA2 PSMA3 PSMA4 PSMA5 PSMA6 PSMA7 PSMB1 PSMB3 PSMB5 PSMB6 PSMC1 PSMC2 PSMC3 PSMC4 PSMC5 PSMC6 PSMD1 PSMD10 PSMD11 PSMD12 PSMD13 PSMD14 PSMD2 PSMD3 PSMD4 PSMD5 PSMD6 PSMD7 PSMD9 PSME2 PSME3 PSPC1 PSTPIP1 PTBP1 PTBP2 PTBP3 PTCD1 PTCD3 PTDSS1 PTMA PTPN2 PTPRA PTPRD PTPRF PUF60 PURA PURB PUS1 PWP1 PWP2 PYCR1 PYCR3 PYGB PYGL PYGM QDPR QKI QPCT QPCTL QTRT2 R3HDM2 RAB11FIP5 RAB5B RAB8A RAB8B RABL3 RACK1 RAD17 RAD23A RAD23B RAD50 RAD51AP1 RAD54L2 RAE1 RAG1 RALY RAMAC RAN RANBP2 RANBP9 RANGAP1 RAP1B RAPSN RARS1 RBBP4 RBBP6 RBBP7 RBFOX2 RBM10 RBM14 RBM15 RBM17 RBM28 RBM3 RBM34 RBM39 RBM4 RBM4B RBM5 RBM7 RBM8A RBMS1 RBMX RBMXL2 RBPJL RCBTB1 RCC2 RCN1 RCN2 RDX RFC1 RFC2 RFC3 RFC4 RFC5 RFTN2 RFX6 RGPD4 RGPD5 RHBDD2 RHBDF2 RHOBTB1 RIMBP2 RIOK2 RIOX1 RMDN1 RMP64 RNF114 RNF138 RNF20 RNF220 RNF40 RNH1 RNMT RNPS1 RO60 RPA1 RPA2 RPA3 RPF2 RPIA RPL10A RPL10L RPL11 RPL12 RPL13 RPL13A RPL14 RPL15 RPL17 RPL18 RPL18A RPL19 RPL21 RPL22 RPL22L1 RPL23 RPL23A RPL24 RPL26 RPL26L1 RPL27 RPL28 RPL3 RPL30 RPL31 RPL34 RPL35 RPL35A RPL36 RPL37A RPL38 RPL3L RPL4 RPL5 RPL6 RPL7 RPL7A RPL7L1 RPL8 RPL9 RPLP0 RPLP1 RPLP2 RPN1 RPN2 RPP30 RPS10 RPS11 RPS12 RPS13 RPS14 RPS15 RPS15A RPS16 RPS17 RPS18 RPS19 RPS2 RPS20 RPS21 RPS23 RPS24 RPS25 RPS27A RPS27L RPS29 RPS3 RPS3A RPS4X RPS5 RPS6 RPS7 RPS8 RPS9 RPSA RPTN RRM1 RRN3 RRP12 RRP15 RRP1B RRP8 RRP9 RRS1 RSBN1 RSBN1L RSF1 RSL1D1 RSU1 RTCA RTCB RTF2 RTRAF RUVBL1 RUVBL2 S100A13 S100A7 S100A9 SAAL1 SACM1L SAFB SAFB2 SAMD4A SAMHD1 SARS2 SART1 SART3 SCAF4 SCARB1 SCD SCML2 SCN4B SCRIB SDF2L1 SDF4 SDHA SDHB SEC13 SEC16A SEC23A SEC23B SEC24A SEC24B SEC24C SEC31A SEC61A1 SEC61A2 SEH1L SELENBP1 SELENON SENP3 SERBP1 SERPINB12 SERPINB3 SERPINB4 SERPINB5 SERPINH1 SET SF1 SF3A1 SF3A2 SF3A3 SF3B1 SF3B2 SF3B3 SF3B4 SF3B5 SF3B6 SFN SFPQ SFXN4 SGF29 SGO1 SGPL1 SH3GL1 SHCBP1 SHKBP1 SHMT1 SHMT2 SHPRH SIKE1 SIPA1L1 SIRT1 SKIC2 SKIC3 SKIC8 SKP1 SKP2 SLC16A1 SLC1A5 SLC25A1 SLC25A11 SLC25A13 SLC25A3 SLC25A39 SLC25A4 SLC25A43 SLC25A5 SLC25A6 SLC31A2 SLC38A12 SLC39A7 SLC3A2 SLC46A2 SLC5A3 SLC66A2 SLFN5 SLIT2 SLITRK4 SLMAP SMARCA2 SMARCA4 SMARCB1 SMARCC1 SMARCC2 SMARCD1 SMARCD2 SMARCD3 SMARCE1 SMC1A SMC3 SMC4 SMG6 SMN1 SMNDC1 SMS SMU1 SND1 SNRNP200 SNRNP27 SNRNP40 SNRNP70 SNRPA SNRPA1 SNRPB SNRPB2 SNRPC SNRPD1 SNRPD2 SNRPD3 SNRPE SNRPF SNRPG SNU13 SNW1 SNX18 SNX6 SNX9 SOD1 SON SORBS3 SORCS3 SORL1 SORT1 SPANXN4 SPART SPATA2 SPATA2L SPRYD3 SPTAN1 SPTBN1 SPTBN2 SPTBN5 SPTLC1 SQSTM1 SRBD1 SREK1 SRFBP1 SRP14 SRP68 SRP9 SRPK1 SRPK2 SRPK3 SRPRA SRPRB SRPX SRRM1 SRRM2 SRRT SRSF1 SRSF10 SRSF11 SRSF2 SRSF3 SRSF4 SRSF5 SRSF6 SRSF7 SRSF8 SRSF9 SS18 SS18L1 SSB SSBP1 SSR1 SSR3 SSR4 SSRP1 SSX2IP STAMBP STAT3 STAU1 STIL STIP1 STK25 STK32A STK39 STOML2 STRAP STRBP STRIP1 STRIP2 STRN STRN3 STRN4 STT3B STUB1 STYX SUCLA2 SUCLG2 SUCO SUGP2 SUMO2 SUN2 SUPT16H SUPT20H SUPT3H SUPT4H1 SUPT5H SUPT7L SYNCRIP SYNE1 SYNE2 SYTL4 TADA1 TADA3 TAF10 TAF15 TAF1A TAF1B TAF1C TAF5L TAF6L TAF9 TAGLN2 TAPT1 TARBP2 TARDBP TARS1 TARS2 TBC1D16 TBC1D9B TBCB TBK1 TBL2 TBL3 TBP TCEAL1 TCEAL2 TCEAL4 TCOF1 TCP1 TECR TEKT2 TELO2 TENT4B TERF2IP TEX10 TEX2 TFAM TFB2M TFG TFPT TGFBR1 TGM1 TGM3 THG1L THOC3 THOC5 THRAP3 THSD7B TIA1 TIAL1 TIMM13 TIMM23 TIMM44 TIMM50 TIMM8A TJP1 TJP2 TK1 TMC1 TMEFF1 TMEM140 TMEM225 TMEM33 TMOD3 TMPO TMX1 TNFAIP3 TNNI3K TNPO1 TNPO3 TNRC6A TNRC6B TNRC6C TOE1 TOLLIP TOM1L1 TOP1 TOP3B TOR1AIP2 TP53 TP53BP1 TPI1 TPM3 TPP1 TPPP3 TPR TRA2A TRA2B TRAF2 TRAF3 TRAF7 TRAP1 TRAPPC2 TRIM13 TRIM21 TRIM28 TRIM33 TRIM50 TRIM56 TRIP12 TRIP13 TRIP6 TRMT10C TRMT112 TRMT1L TRMT2A TRMT6 TRNAU1AP TRPM6 TRRAP TSC22D3 TSEN15 TSEN34 TSLIG3A TSLIG3B TSR1 TSR2 TTBK1 TTBK2 TTK TTLL12 TTLL7 TTN TUBA1A TUBA1C TUBA3C TUBA4A TUBA4B TUBAL3 TUBB TUBB1 TUBB2A TUBB2B TUBB3 TUBB4B TUBB6 TUBG1 TUFM TUT1 TUT4 TWF2 TXN TXNL1 TXNL4A TYMS TYSND1 U2AF1 U2AF2 U2SURP UBA1 UBAC2 UBAP2L UBE2D2 UBE2L3 UBE2M UBE2N UBE2O UBE2V1 UBE3A UBE3C UBE3D UBL4A UBR4 UBR5 UBR7 UBXN2A UCHL1 UCHL3 UCHL5 UFD1 UGGT1 UIMC1 UMPS UNC13B UNC45A UPF1 UPF3B UQCRFS1 URB1 USP1 USP11 USP12 USP13 USP14 USP15 USP17L2 USP19 USP20 USP22 USP25 USP27X USP28 USP3 USP32 USP34 USP36 USP37 USP39 USP4 USP44 USP46 USP48 USP49 USP5 USP51 USP6 USP7 USP9X UTP18 UTP20 UTRN VAPA VAPB VARS1 VBP1 VCP VCPIP1 VDAC2 VIM VIRMA VIT VPS26B VPS35 VPS4A VPS4B VPS50 VPS8 VSIG8 WAPL WARS1 WBP2 WDHD1 WDR12 WDR18 WDR20 WDR26 WDR3 WDR36 WDR45B WDR48 WDR5 WDR6 WDR77 WDTC1 WFS1 WIZ WRAP73 WRNIP1 WWP1 WWP2 XIAP XPO1 XPO4 XPO5 XPOT XRCC5 XRCC6 XRN2 XXYLT1 YAE1 YARS2 YBX1 YBX3 YLPM1 YOD1 YTHDC2 YTHDF1 YTHDF2 YWHAB YWHAE YWHAG YWHAH YWHAQ YWHAZ ZBTB21 ZC3H18 ZC3HAV1 ZCCHC3 ZCCHC8 ZDHHC17 ZFPL1 ZFR ZGPAT ZMYM1 ZNF106 ZNF207 ZNF24 ZNF257 ZNF276 ZNF286A ZNF326 ZNF346 ZNF507 ZNF575 ZNF587 ZNF623 ZNF768 ZNF770 ZNF804B ZNG1B ZNHIT6 ZPBP2 ZRANB2 ZYG11B
